Paper: PMC11592155
Gene lists read by software from the paper's tables and supplementary files (Rummagene). Names were converted to human gene symbols, whatever the organism studied; row order is not kept.

Column: biomolecules-14-01357.nxml-Table_1-Name
Genes (21): ACAT1 ACTB ACY1 CPXM1 DDX5 EEF2 GTF2H2 HSPH1 IRF5 MAN2B1 NSUN5 PSMB1 RPLP0 RPSA SHARPIN SHLD2 TIMM50 TSG101 WDR1 WDR77 ZFP1
